Paper: PMC9385026 (part 2 of 2)
Gene lists read by software from the paper's tables and supplementary files (Rummagene). Names were converted to human gene symbols, whatever the organism studied; row order is not kept.

Column: pone.0273164.s004.xlsx-S4_Table_B-Unnamed_5
Genes (267): ABCC8 ABL2 ACAP3 ADARB1 ADCY6 ADGRB1 ADRA2C ALKBH1 AMIGO1 ANAPC2 ANK3 ANKRD1 ANOS1 APBB2 APOD APP ARFGEF1 ARHGAP35 ARHGAP4 ASAP1 ATP7A AVIL BAIAP2 BCL6 BECN1 BHLHE40 BLOC1S3 BMP4 BMPR1B BMPR2 BRAF BRINP1 BTBD8 BTG2 CAMK2B CBFA2T2 CBX6 CDC50A CDH1 CDK5 CDK5RAP3 CDK6 CDKL5 CEP290 CERS2 CIB1 CLMN CLU CNP COBL CPEB3 CRTC1 CSF1 CSMD3 CSNK1D CSPG4 CTNND2 CUL7 CXCR4 CYFIP2 DAAM2 DAB2IP DAPK3 DBN1 DCLK1 DICER1 DIXDC1 DLL1 DNM2 DNMT3A DOK4 DRD2 DVL3 EFHD1 EFNA1 EIF2B4 EIF2B5 EMB ENC1 EOMES EPHA3 EPHB3 ERBB2 ERBB3 ERBB4 ETV6 EVL FBXO38 FGFR1 FGFR2 FOXA1 FOXO3 FRY FSCN2 FZD8 GAB1 GAK GATA2 GATA3 GBA2 GDNF GORASP1 GPER1 GPR157 GRB7 GRIP1 HDAC10 HDAC5 HES1 HES4 HEY1 HEYL HMG20B HS6ST1 ID1 ID2 IFT140 IFT20 INPP5J IRS2 IRX3 IRX5 IST1 ITGA3 ITSN2 JAG1 JAG2 JUN KANK1 KDM4A KIF13B LAMB2 LDB1 LEMD2 LRP2 MAN2A1 MAP1S MAP2 MAPK8IP3 MARK2 MATN2 MCOLN3 MESP1 METTL3 MFSD8 MICALL1 MINK1 MOB2 MOV10 MYCL MYEF2 MYLIP NAGLU NANOS1 NAPA NAV3 NCAM2 NCDN NCK2 NEDD4L NEK3 NEURL1 NIBAN2 NPTXR NR2E3 NR2F6 NR4A2 NR4A3 NRBP2 NRG3 NTN5 OBSL1 PACSIN1 PAK2 PARD3 PARP6 PBX1 PDLIM5 PICK1 PLK2 PLXNA1 PLXNA3 PLXNB1 PLXND1 PMP22 PPP1R9B PRDM16 PRKCH PRKCZ PSEN1 PTK2B PTK7 PTPRF PTPRG PTPRS RAB29 RAP1GAP RAPGEF1 RAPGEF2 RASSF10 RDH13 RELA RERE REST RIMS1 ROBO1 RPS6KA5 RTN4RL1 SCARF1 SCN1B SDC4 SEMA3F SEMA4C SEMA6C SEMA6D SERPINE2 SH3TC2 SHANK2 SHANK3 SHH SIRT2 SIX1 SIX4 SKI SKIL SLC11A2 SLC12A5 SLIT1 SLIT2 SMARCE1 SOCS2 SOX9 SPG11 SPINT1 SPON2 SPTAN1 SPTBN5 SRGAP2 SSH3 STRADB SYT17 SZT2 TAOK2 TBC1D24 TEAD3 TENM4 TOP2B TPRN TRAK1 TRAPPC9 TRIM11 TRIOBP TRIP11 TSC1 VASP VTN WASL WNT2B WNT3 WNT3A WNT7B WNT9A XRN2 ZFHX3 ZHX2 ZSWIM4 ZSWIM8

Column: pone.0273164.s004.xlsx-S4_Table_B-Unnamed_6
Genes (265): ABCA7 ACER2 AHRR AKIRIN2 ANKRD1 ARHGAP35 ARID4A ATN1 ATRX ATXN1L BAG3 BAHD1 BCL3 BCL6 BCL7A BHLHE40 BMP4 BMPR2 BTG2 CBFA2T2 CBX6 CBX7 CBX8 CC2D1A CC2D1B CDK5 CDKN1B CIC CITED1 CNOT2 COMMD3-BMI1 COMMD7 CPEB2 CPEB3 CPEB4 CREB3L1 CREBBP CRY2 CTBP1 CTCF DAB2IP DAPK3 DCP2 DEAF1 DEDD2 DICER1 DLX4 DMAP1 DNAJB6 DNMT3A DUSP22 E4F1 EDN1 EFNA1 EHMT1 ELF3 ENC1 ENPP1 EOMES ERF ESR1 ESRRA ETV3 ETV6 FBP1 FGFR1 FGFR2 FLCN FOSB FOXA1 FOXN3 FOXO1 FOXO3 FOXP1 FTO FZD8 GATA2 GATA3 GATA6 GATAD2B GLIS2 GON4L GRB7 H1-3 HDAC10 HDAC5 HDAC7 HES1 HES4 HEY1 HEYL HINFP HIVEP1 HSF1 HSF4 ID1 ID2 IGFBP5 ING4 INPP5K IRF1 IRF2 IRF2BPL IRF8 ITM2B JUN JUNB KAT6B KDM4A KDM5A KDM5B KLF3 L3MBTL1 LANCL2 LCOR LDB1 MAF MAF1 MAP3K10 MBD2 MDM4 MECOM MESP1 METTL3 MOSPD1 MOV10 MXD4 MYEF2 MZF1 NACC2 NANOS1 NCK2 NCOA2 NCOR2 NEDD4L NFIX NIBAN2 NKX3-2 NPPC NR1D2 NR1H2 NR2C1 NR2E3 NR2F6 NR3C1 NR4A2 NR4A3 NR6A1 OTUD7B PARP9 PAWR PBXIP1 PCBP3 PCGF2 PDGFB PER3 PEX2 PHF12 PHF2 PHF8 PIAS1 PITX1 PKIG PLEKHN1 PPARA PRDM11 PRDM16 PRICKLE1 PSEN1 RASD1 RBL2 RC3H1 RECQL5 REL RELA REST RFX5 RORC RPS6KA5 RXRA SALL4 SAMD4A SATB1 SETDB2 SHH SIM2 SIRT2 SIRT7 SIX1 SIX4 SKI SKIL SMAD3 SMARCE1 SNAI3 SORBS3 SOX13 SOX18 SOX9 SPDEF SQSTM1 TBX2 TCF25 TEN1 TFAP2A TFDP2 THRA TLE1 TLE2 TLE5 TMEM59 TRAF6 TRIM11 TRIM24 TRIM28 TRIM33 TSC1 TSC22D4 TSG101 TSHZ1 TSHZ3 TSPYL2 UBA3 UBP1 UBR2 UIMC1 UPF1 URI1 USP2 VDR WDTC1 WWC2 WWC3 WWOX WWP2 XRN1 ZBTB1 ZBTB35 ZBTB42 ZBTB7B ZC3H12A ZC3H4 ZC3H6 ZFHX3 ZFPM1 ZFTA ZGPAT ZHX2 ZHX3 ZNF174 ZNF217 ZNF224 ZNF239 ZNF24 ZNF282 ZNF296 ZNF350 ZNF423 ZNF552 ZNF587 ZNF692 ZNF776 ZNF91 ZNFX1 ZSCAN26

Column: pone.0273164.s004.xlsx-S4_Table_B-Unnamed_7
Genes (263): ABCC4 ABL2 ABLIM3 ACAP3 ADARB1 ADCY6 ADGRB1 AIF1L AKAP9 ALKBH1 AMIGO1 ANAPC2 ANK3 ANKRD1 ANOS1 APBB2 APOD APP ARAP1 ARFGEF1 ARHGAP35 ARHGAP4 ARHGEF6 ARMC9 ASAP1 ATMIN ATP7A AVIL B9D2 BAIAP2 BBS1 BCAS3 BLOC1S3 BMPR1B BMPR2 BRAF BTBD8 BTG2 C15orf62 CAMK2B CBFA2T2 CBX6 CCDC78 CDC42EP4 CDC50A CDH1 CDK10 CDK5 CDKL5 CEP290 CEP63 CERS2 CIB1 CLMN CNP COBL CORO1B CPEB3 CROCC CRTC1 CSMD3 CSNK1D CTNND2 CUL7 CXCR4 CYFIP2 CYLD DAB2IP DBN1 DCLK1 DEF8 DICER1 DMTN DNAAF1 DNAH1 DNM2 DOCK11 DOK4 DRC4 DRD2 DVL3 DYNC2I1 DYNLRB2 EFHD1 EFNA1 EMB EMP1 ENC1 ENPP2 EPHA3 EPHB3 EPS8 EPS8L1 EPS8L2 ERBB2 ESPN EVI5 EVI5L EVL FAM110C FAM161B FBXO38 FGD4 FGFR1 FGFR2 FRY GAB1 GAK GATA3 GDNF GOLPH3 GORASP1 GRB7 GRIP1 HES1 ID1 IFT122 IFT140 IFT20 IFT43 INPP5J INPP5K INPPL1 IRS2 IST1 ITGA3 ITSN2 JUN KANK1 KIF13B KIF27 LAMA5 LAMB2 LIMA1 LRP2 MAP1S MAP2 MAPK8IP3 MARK2 MATN2 MICALL1 MINK1 MOB2 MOV10 MTSS2 MYH9 MYLIP NAV3 NCAM2 NCDN NCK2 NEDD4L NEK3 NEURL1 NIBAN2 NPTXR NR4A2 NR4A3 OBSL1 OFD1 PACSIN1 PAK2 PARD3 PARP6 PARVA PCNT PDLIM5 PICK1 PLK2 PLXNA1 PLXNA3 PLXNB1 PLXND1 PMP22 PPP1R9B PRKCD PRKCZ PROM2 PSEN1 PTK2B PTK7 PTPRF PTPRG PTPRS RAB29 RAP1GAP RAPGEF1 RAPGEF2 RERE RHOU RHOV RILP RILPL2 RIMS1 ROBO1 RPS6KA5 RSPH4A RTN4RL1 SCARF1 SCN1B SDC4 SEMA3F SEMA4C SEMA6C SEMA6D SFI1 SGSM3 SH2B1 SH3YL1 SHANK2 SHANK3 SHH SKIL SLC11A2 SLC12A5 SLIT1 SLIT2 SPATA13 SPG11 SPON2 SPRY2 SPTAN1 SPTBN5 SRGAP2 SSH3 STRADB SYT17 SZT2 TACSTD2 TAOK2 TBC1D1 TBC1D15 TBC1D17 TBC1D2 TBC1D22A TBC1D24 TBC1D2B TBC1D8 TCHP TGFB3 TMEM80 TOP2B TPRN TRAK1 TRIOBP TRIP11 TSC1 TSGA10 TTC21A TTLL3 TTYH1 VASP VAV2 WAS WASL WDR90 WHAMM WNT3 WNT3A WNT7B WTIP ZSWIM4 ZSWIM8

Column: pone.0273164.s004.xlsx-S4_Table_B-Unnamed_8
Genes (263): AHRR AKIRIN2 ANKRD1 ARHGAP35 ARID4A ATN1 ATRX ATXN1L AXIN2 BAG3 BAHD1 BCL3 BCL6 BCL7A BHLHE40 BMP4 BMPR2 BTG2 CBFA2T2 CBX6 CBX7 CBX8 CC2D1A CC2D1B CDK5 CDKN1B CDYL2 CIC CITED1 CNOT2 COMMD3-BMI1 COMMD7 CPEB3 CREB3L1 CREBBP CRY2 CTBP1 CTCF DAB2IP DCP2 DEAF1 DEDD2 DICER1 DLX4 DMAP1 DNAJB6 DNMT3A DUSP22 E4F1 EDN1 EFNA1 EHMT1 EIF4A2 ELF3 EOMES ERF ESR1 ESRRA ETV3 ETV6 FBP1 FGFR1 FGFR2 FLCN FOSB FOXA1 FOXN3 FOXO1 FOXO3 FOXP1 FZD8 GATA2 GATA3 GATA6 GATAD2B GDNF GLIS2 GON4L GPER1 H1-3 HDAC10 HDAC5 HDAC7 HES1 HES4 HEY1 HEYL HINFP HIVEP1 HSF1 HSF4 ID1 ID2 ING4 INPP5K IRF1 IRF2 IRF2BPL IRF8 JUN JUNB KAT6B KDM4A KDM5A KDM5B KLF3 L3MBTL1 LANCL2 LCOR LDB1 MAF MAF1 MAP3K10 MBD2 MDM4 MECOM MESP1 MOSPD1 MXD4 MYEF2 MZF1 NACC2 NCK2 NCOA2 NCOR2 NEDD4L NEIL1 NFIX NIBAN2 NKX3-2 NPPC NR1D2 NR1H2 NR2C1 NR2E3 NR2F6 NR3C1 NR4A2 NR4A3 NR6A1 NUDT16 NUDT16L1 OTUD7B PARP9 PAWR PBXIP1 PCBP3 PCGF2 PDGFB PER3 PEX2 PFKFB1 PHF12 PHF2 PHF8 PIAS1 PITX1 PKIG PPARA PRDM11 PRDM16 PRICKLE1 PSEN1 RASD1 RBL2 RECQL5 REL RELA RERE REST RFX5 RORC RPS6KA5 RTEL1 RXRA SALL4 SATB1 SCAI SETDB2 SHH SIM2 SIRT2 SIRT7 SIX1 SIX4 SKI SKIL SMAD3 SMARCE1 SNAI3 SORBS3 SOX13 SOX18 SOX9 SPDEF SQSTM1 TBX2 TCF25 TEN1 TERF2IP TFAP2A TFDP2 THRA TLE1 TLE2 TLE3 TLE5 TRAF6 TRIM11 TRIM24 TRIM28 TRIM33 TSC22D4 TSG101 TSHZ1 TSHZ3 TSPYL2 UBA3 UBP1 UBR2 UIMC1 URI1 USP2 VDR WDTC1 WTIP WWC2 WWC3 WWOX WWP2 XRN1 ZBTB1 ZBTB35 ZBTB42 ZBTB7B ZC3H10 ZC3H12A ZC3H4 ZC3H6 ZFHX3 ZFPM1 ZFTA ZGPAT ZHX2 ZHX3 ZMYND11 ZNF174 ZNF217 ZNF224 ZNF239 ZNF24 ZNF282 ZNF296 ZNF350 ZNF423 ZNF552 ZNF587 ZNF653 ZNF692 ZNF776 ZNF91 ZNFX1 ZSCAN26

Column: pone.0273164.s004.xlsx-S4_Table_B-Unnamed_9
Genes (255): ABCC4 ABL2 ABLIM3 ACAP3 ADARB1 ADCY6 ADGRB1 AIF1L AKAP9 ALKBH1 AMIGO1 ANAPC2 ANK3 ANKRD1 ANOS1 APBB2 APOD APP ARAP1 ARFGEF1 ARHGAP35 ARHGAP4 ARHGEF6 ARMC9 ASAP1 ATMIN ATP7A AVIL B9D2 BAIAP2 BBS1 BCAS3 BLOC1S3 BMPR1B BMPR2 BRAF BTBD8 BTG2 C15orf62 CAMK2B CBFA2T2 CBX6 CDC42EP4 CDC50A CDH1 CDK10 CDK5 CDKL5 CEP290 CEP63 CERS2 CIB1 CLMN CNP COBL CORO1B CPEB3 CROCC CRTC1 CSMD3 CSNK1D CTNND2 CUL7 CXCR4 CYFIP2 CYLD DAB2IP DBN1 DCLK1 DEF8 DICER1 DMTN DNAAF1 DNAH1 DNM2 DOCK11 DOK4 DRC4 DRD2 DVL3 DYNC2I1 DYNLRB2 EFHD1 EFNA1 EMB EMP1 ENC1 ENPP2 EPHA3 EPHB3 EPS8 EPS8L1 EPS8L2 ERBB2 ESPN EVI5 EVI5L EVL FAM161B FBXO38 FGD4 FGFR1 FGFR2 FRY GAB1 GAK GATA3 GDNF GOLPH3 GORASP1 GRB7 GRIP1 HES1 ID1 IFT122 IFT140 IFT20 IFT43 INPP5J INPP5K INPPL1 IRS2 IST1 ITGA3 ITSN2 JUN KANK1 KIF13B KIF27 LAMA5 LAMB2 LIMA1 LRP2 MAP1S MAP2 MAPK8IP3 MARK2 MATN2 MICALL1 MINK1 MOB2 MOV10 MTSS2 MYH9 MYLIP NAV3 NCAM2 NCDN NCK2 NEDD4L NEK3 NEURL1 NIBAN2 NPTXR NR4A2 NR4A3 OBSL1 OFD1 PACSIN1 PAK2 PARD3 PARP6 PARVA PCNT PDLIM5 PICK1 PLK2 PLXNA1 PLXNA3 PLXNB1 PLXND1 PMP22 PPP1R9B PRKCD PRKCZ PSEN1 PTK2B PTK7 PTPRF PTPRG PTPRS RAB29 RAP1GAP RAPGEF1 RAPGEF2 RERE RILP RILPL2 RIMS1 ROBO1 RPS6KA5 RSPH4A RTN4RL1 SCARF1 SCN1B SDC4 SEMA3F SEMA4C SEMA6C SEMA6D SFI1 SGSM3 SH2B1 SH3YL1 SHANK2 SHANK3 SHH SKIL SLC11A2 SLC12A5 SLIT1 SLIT2 SPATA13 SPG11 SPON2 SPTAN1 SPTBN5 SRGAP2 SSH3 STRADB SYT17 SZT2 TACSTD2 TAOK2 TBC1D1 TBC1D15 TBC1D17 TBC1D2 TBC1D22A TBC1D24 TBC1D2B TBC1D8 TCHP TGFB3 TMEM80 TOP2B TPRN TRAK1 TRIOBP TRIP11 TSC1 TTC21A TTLL3 TTYH1 VASP VAV2 WAS WASL WDR90 WHAMM WNT3 WNT3A WNT7B ZSWIM4 ZSWIM8

Column: pone.0273164.s004.xlsx-S4_Table_B-Unnamed_10
Genes (251): AHRR AKIRIN2 ANKRD1 ARHGAP35 ARID4A ATN1 ATRX ATXN1L AXIN2 BAG3 BAHD1 BCL3 BCL6 BCL7A BHLHE40 BMP4 BTG2 CBFA2T2 CBX6 CBX7 CBX8 CC2D1A CC2D1B CDK5 CDKN1B CDYL2 CIC CITED1 CNOT2 COMMD3-BMI1 COMMD7 CPEB3 CREB3L1 CREBBP CRY2 CTBP1 CTCF DAB2IP DEAF1 DEDD2 DICER1 DLX4 DMAP1 DNAJB6 DNMT3A DUSP22 E4F1 EDN1 EFNA1 EHMT1 EIF4A2 ELF3 EOMES ERF ESR1 ESRRA ETV3 ETV6 FBP1 FGFR1 FGFR2 FLCN FOSB FOXA1 FOXN3 FOXO1 FOXO3 FOXP1 FZD8 GATA2 GATA3 GATA6 GATAD2B GDNF GLIS2 GON4L H1-3 HDAC10 HDAC5 HDAC7 HES1 HES4 HEY1 HEYL HINFP HIVEP1 HSF1 HSF4 ID1 ID2 ING4 INPP5K IRF1 IRF2 IRF2BPL IRF8 JUN JUNB KAT6B KDM4A KDM5A KDM5B KLF3 L3MBTL1 LANCL2 LCOR LDB1 MAF MAF1 MAP3K10 MBD2 MDM4 MECOM MESP1 MOSPD1 MXD4 MYEF2 MZF1 NACC2 NCK2 NCOA2 NCOR2 NEDD4L NFIX NIBAN2 NKX3-2 NR1D2 NR1H2 NR2C1 NR2E3 NR2F6 NR3C1 NR4A2 NR4A3 NR6A1 NUDT16 OTUD7B PARP9 PAWR PBXIP1 PCBP3 PCGF2 PDGFB PER3 PEX2 PHF12 PHF2 PHF8 PIAS1 PITX1 PKIG PPARA PRDM11 PRDM16 PRICKLE1 PSEN1 RASD1 RBL2 RECQL5 REL RELA RERE REST RFX5 RORC RPS6KA5 RXRA SALL4 SATB1 SCAI SETDB2 SHH SIM2 SIRT2 SIRT7 SIX1 SIX4 SKI SKIL SMAD3 SMARCE1 SNAI3 SORBS3 SOX13 SOX18 SOX9 SPDEF SQSTM1 TBX2 TCF25 TFAP2A TFDP2 THRA TLE1 TLE2 TLE3 TLE5 TRAF6 TRIM11 TRIM24 TRIM28 TRIM33 TSC22D4 TSG101 TSHZ1 TSHZ3 UBA3 UBP1 UBR2 UIMC1 URI1 USP2 VDR WDTC1 WTIP WWC2 WWC3 WWOX WWP2 ZBTB1 ZBTB35 ZBTB42 ZBTB7B ZC3H10 ZC3H12A ZC3H4 ZC3H6 ZFHX3 ZFPM1 ZFTA ZGPAT ZHX2 ZHX3 ZMYND11 ZNF174 ZNF217 ZNF224 ZNF239 ZNF24 ZNF282 ZNF296 ZNF350 ZNF423 ZNF552 ZNF587 ZNF653 ZNF692 ZNF776 ZNF91 ZNFX1 ZSCAN26

Column: pone.0273164.s004.xlsx-S4_Table_C-Unnamed_1
Genes (279): A4GALT ACAT2 ACO1 ACOX2 ACP1 ACSL1 ACSM3 ACSS2 ADA ADK ADPGK ADSL AGL AGPAT5 AHCY AK4 AKR1A1 AKR1B1 ALAS1 ALDH1B1 ALDH2 ALDH3B1 ALDOA ALDOC ALG10 ALG13 ALG14 ALG8 ALG9 ARSB ASNS ASS1 ATP6V0A1 ATP6V1E2 B3GALNT2 B3GNT4 B4GALNT1 B4GALT1 B4GALT2 B4GALT5 BCKDHA BLVRB BPGM BPNT1 BTD C1GALT1 CBR1 CBR3 CERS5 CERS6 CHPT1 CHST10 CHST8 CHSY1 CMAS COQ3 COX15 COX7B COX8A CS CSGALNACT2 CTH CYP24A1 CYP51A1 DAD1 DCK DCTPP1 DDOST DGAT2 DGUOK DHCR7 DHFR DHODH DHRS4 DHRS4L2 DLAT DLD DLST DPAGT1 DPM2 DTYMK DUT EARS2 EBP ECHS1 EHHADH ELOVL2 ELOVL5 ELOVL6 ENO1 ENO2 ENOPH1 ETNK2 EXTL2 FAHD1 FDFT1 FDPS FH FPGT FUT4 G6PD GALE GALK1 GALNT18 GALNT2 GALNT4 GAPDH GART GATB GBE1 GCSH GFPT2 GGCT GGT6 GLA GLS2 GMPS GOT1 GPAM GPI GPT2 GSS GYS1 HACD1 HADH HADHA HGD HIBCH HLCS HMBS HMGCLL1 HMGCR HPRT1 HSD17B12 HSD17B7 HYAL2 HYAL3 IDH1 IDH3A IDI1 IDS IMPA1 IMPA2 ITPK1 LDHA MAN1A1 MAOB MAT1A MCCC2 MDH1 MDH2 ME1 MGAT5 MMAB MOCS2 MPI MPST MTHFD1 MTHFD1L MTHFD2 MTMR2 MVD MVK NDUFA11 NDUFA12 NDUFA6 NDUFA8 NDUFA9 NDUFB2 NDUFB3 NDUFB4 NDUFB8 NDUFC1 NDUFS1 NDUFS2 NDUFS5 NME1 NME2 NME7 NSDHL NTPCR OAT OCRL OXSM P4HA1 P4HA2 PAFAH1B2 PAICS PCK2 PDHA1 PDHB PDHX PEMT PFKP PGAM1 PGAM4 PGK1 PGM1 PGM2 PHGDH PI4K2B PIGC PIGF PIGK PIGU PIP4K2A PIP5KL1 PKM PLCB1 PLCD3 PMM2 PNP PNPLA3 POLA1 POLD2 POLD3 POLE2 POLE3 POLR1E POLR1F POLR2B POLR2C POLR2D POLR2F POLR2G POLR2J POLR2K POLR3G POLR3GL POMGNT2 PPAT PRDX6 PRIM1 PRIM2 PRPS2 PSAT1 PSPH PTDSS1 PTGES PTGES3 PYCR1 QPRT RDH11 RFK RIMKLA RPE RPN1 RPN2 RRM1 RRM2 SDHB SDHC SDHD SEPHS1 SHMT2 SMPD4 SMS SPHK2 SQLE SRM SRR ST3GAL3 STT3B TCIRG1 TECR TH TKT TPI1 TST TYMS UAP1 UCK2 UGP2 UMPS UPRT UQCRC1 UQCRH UQCRQ UXS1

Column: pone.0273164.s004.xlsx-S4_Table_C-Unnamed_2
Genes (58): AMFR BAG1 BAG2 BAX CALR CANX CUL1 DAD1 DDOST DERL1 DNAJB11 DNAJC3 EDEM2 EIF2AK4 EIF2S1 ERO1A HSP90AB1 HSP90B1 HSPA4L HSPA5 HSPA8 HSPBP1 HYOU1 LMAN2 MAN1A1 MAPK9 NGLY1 P4HB PDIA3 PDIA4 PDIA6 PLAA RAD23B RBX1 RPN1 RPN2 SEC13 SEC23A SEC23B SEC24C SEC24D SEC31A SEC61A2 SEC61B SEC61G SEC63 SSR1 SSR2 SSR3 SSR4 STT3B TRAM1 UBE2D2 UBQLN1 UBQLN4 UGGT1 WFS1 XBP1

Column: pone.0273164.s004.xlsx-S4_Table_C-Unnamed_3
Genes (55): ANAPC1 ANAPC10 ANAPC11 ANAPC13 ANAPC7 BUB1 BUB1B BUB3 CCNA2 CCNB1 CCNB2 CCND1 CCNE2 CCNH CDC20 CDC23 CDC25A CDC25C CDC45 CDC6 CDC7 CDK1 CDK2 CDK4 CDKN2D CHEK1 CHEK2 CUL1 DBF4 GADD45B HDAC2 MAD2L1 MAD2L2 MCM2 MCM3 MCM4 MCM6 ORC1 ORC3 ORC6 PCNA PKMYT1 PRKDC PTTG1 RAD21 RBL1 RBX1 SFN SKP2 SMC3 TFDP1 TP53 TTK YWHAB YWHAQ

Column: pone.0273164.s004.xlsx-S4_Table_C-Unnamed_4
Genes (55): MRPL1 MRPL10 MRPL11 MRPL13 MRPL16 MRPL17 MRPL18 MRPL19 MRPL2 MRPL21 MRPL22 MRPL24 MRPL27 MRPL28 MRPL3 MRPL30 MRPL32 MRPL35 MRPL4 MRPL9 MRPS10 MRPS11 MRPS14 MRPS15 MRPS16 MRPS18A MRPS18C MRPS5 MRPS9 RPL11 RPL12 RPL15 RPL17-C18orf32 RPL19 RPL22L1 RPL26 RPL26L1 RPL35 RPL36AL RPL37A RPL4 RPL41 RPL6 RPL7A RPL8 RPLP0 RPS14 RPS16 RPS2 RPS24 RPS3 RPS4X RPSA RSL24D1 UBA52

Column: pone.0273164.s004.xlsx-S4_Table_C-Unnamed_5
Genes (55): ALYREF CLNS1A EEF1A1 EIF1AX EIF1B EIF2B1 EIF2B2 EIF2B3 EIF2S1 EIF3D EIF3I EIF4E EIF4EBP1 EIF4G2 EIF5B GEMIN2 GEMIN5 GEMIN6 KPNB1 MAGOH MAGOHB NCBP1 NDC1 NUP107 NUP155 NUP160 NUP188 NUP205 NUP35 NUP37 NUP43 NUP54 NUP62 NUP85 NUP93 NXT1 NXT2 POM121C POP7 PRMT5 RAE1 RAN RBM8A RNPS1 RPP30 RPP40 SEC13 SEH1L STRAP SUMO1 TGS1 THOC5 THOC7 UBE2I XPO5

Column: pone.0273164.s004.xlsx-S4_Table_C-Unnamed_6
Genes (48): ACAT2 ACO1 ACSS2 ADPGK ALDOA ALDOC CS DLAT DLD DLST ECHS1 EHHADH ENO1 ENO2 ESD FH G6PD GAPDH GCSH GOT1 GPI GPT2 HADHA HIBCH IDH1 IDH3A MDH1 MDH2 ME1 ME2 PDHA1 PDHB PFKP PGAM1 PGAM4 PGK1 PHGDH PKM PRPS2 PSAT1 PSPH RPE SDHB SDHC SDHD SHMT2 TKT TPI1

Column: pone.0273164.s004.xlsx-S4_Table_C-Unnamed_7
Genes (47): ALYREF AQR BCAS2 BUD31 DDX23 HNRNPC HNRNPK HNRNPU HSPA8 LSM3 LSM4 LSM5 LSM6 MAGOH MAGOHB NCBP1 PCBP1 PHF5A PLRG1 PPIH PPIL1 PRPF4 PRPF40B PUF60 RBM8A SF3A3 SF3B3 SF3B5 SF3B6 SNRNP200 SNRNP40 SNRPA SNRPA1 SNRPB SNRPC SNRPD1 SNRPD2 SNRPD3 SNRPE SNRPF SNRPG SRSF7 SRSF8 TRA2B U2AF1 USP39 WBP11

Column: pone.0273164.s004.xlsx-S4_Table_C-Unnamed_8
Genes (33): DCK DCTPP1 DHODH DTYMK DUT NME1 NME2 NME7 PNP POLA1 POLD2 POLD3 POLE2 POLE3 POLR1E POLR1F POLR2B POLR2C POLR2D POLR2F POLR2G POLR2J POLR2K POLR3G POLR3GL PRIM1 PRIM2 RRM1 RRM2 TYMS UCK2 UMPS UPRT

Column: pone.0273164.s004.xlsx-S4_Table_C-Unnamed_9
Genes (29): PSMA1 PSMA2 PSMA3 PSMA4 PSMA5 PSMA6 PSMA7 PSMB1 PSMB2 PSMB3 PSMB4 PSMB5 PSMB6 PSMB7 PSMC1 PSMC2 PSMC3 PSMC4 PSMC6 PSMD1 PSMD11 PSMD12 PSMD13 PSMD14 PSMD2 PSMD4 PSMD7 PSMD8 PSMF1

Column: pone.0273164.s004.xlsx-S4_Table_C-Unnamed_10
Genes (29): ACO1 ALDOA ALDOC ASNS ASS1 CS CTH ENO1 ENO2 GAPDH GOT1 GPT2 IDH1 IDH3A MAT1A PFKP PGAM1 PGAM4 PGK1 PHGDH PKM PRPS2 PSAT1 PSPH PYCR1 RPE SHMT2 TKT TPI1

Column: pone.0273164.s004.xlsx-S4_Table_D-Unnamed_1
Genes (90): ADCY6 ARHGEF1 ARNT2 AXIN2 BAK1 BCL2L1 BCR BMP4 BRAF CALML6 CAMK2B CAMK2G CASP9 CDH1 CDK6 CDKN1B CDKN2B COL4A3 COL4A4 CREBBP CTBP1 CXCR4 DAPK3 DLL1 DVL3 EGLN2 EPOR ERBB2 ESR1 FGF18 FGFR1 FGFR2 FOXO1 FRAT1 FRAT2 FZD8 GADD45G GNA11 GNAQ GNG7 GSTM2 GSTM3 GSTM4 GSTT1 HES1 HEY1 HEYL IKBKB IL13RA1 ITGA3 JAG1 JAG2 JUN JUP KEAP1 KITLG LAMA5 LAMB2 LRP5 MECOM NCOA3 NFKBIA NQO1 PDGFB PIK3R2 PIK3R3 PTGER4 RALGDS RASSF5 RELA RPS6KA5 RXRA SHH SMAD3 SOS2 STAT5A STAT5B TCF7L1 TGFB3 TRAF4 TRAF5 TRAF6 TXNRD2 VEGFB WNT2B WNT3 WNT3A WNT7B WNT9A ZBTB17

Column: pone.0273164.s004.xlsx-S4_Table_D-Unnamed_2
Genes (66): ATP6V0A4 ATP6V0E1 ATP6V0E2 ATP6V1C2 ATP6V1E1 AXIN2 BAK1 CDK6 CDKN1B COL2A1 COL4A3 COL4A4 COL9A2 CRB3 CREB3L1 CREB3L4 CREBBP DVL3 FOXO1 FZD8 HDAC10 HDAC5 HDAC7 HES1 HES4 HEY1 HEYL IKBKB IKBKE IRF1 IRF9 ITGA3 ITGB5 ITGB6 ITGB7 JAG1 LAMA5 LAMB2 LFNG LLGL2 MAGI1 MAML2 MX1 PARD3 PIK3R2 PIK3R3 PRKCZ PSEN1 PTGER4 RBL2 RELA RFNG SOS2 TCF7L1 THBS3 TSC1 TSC2 TUBG2 TYK2 VTN VWF WNT2B WNT3 WNT3A WNT7B WNT9A

Column: pone.0273164.s004.xlsx-S4_Table_D-Unnamed_3
Genes (46): ACAP3 AGAP3 ARAP1 ARFGAP1 ARFGAP2 ARFGEF1 ARRB1 ASAP1 ASAP3 CHMP4C CLTB CXCR4 CYTH1 CYTH2 DNM1 DNM2 EPN3 FGFR2 HSPA6 IQSEC1 IQSEC2 IST1 MVB12B NEDD4L PARD3 PIP5K1C PLD2 PRKCZ PSD3 PSD4 RAB11FIP4 RAB4A RAB5B SH3GL1 SH3GLB2 SMAD3 SMAP2 TRAF6 TSG101 VPS28 VPS36 VPS37C VPS4A WAS WASL ZFYVE9

Column: pone.0273164.s004.xlsx-S4_Table_D-Unnamed_4
Genes (32): AXIN2 BAK1 BRAF CDK6 DLL1 DVL3 ERBB2 ESR1 FGF18 FGFR1 FRAT1 FRAT2 FZD8 GADD45G HES1 HEY1 HEYL JAG1 JAG2 JUN LRP5 NCOA3 PIK3R2 PIK3R3 SHC2 SOS2 TCF7L1 WNT2B WNT3 WNT3A WNT7B WNT9A

Column: pone.0273164.s004.xlsx-S4_Table_D-Unnamed_5
Genes (31): AXIN2 BAK1 BRAF CDH1 CDKN1B CDKN2B DVL3 ERBB2 FGF18 FGFR2 FRAT1 FRAT2 FZD8 GAB1 GADD45G JUP LRP5 PIK3R2 PIK3R3 RXRA SHC2 SHH SMAD3 SOS2 TCF7L1 TGFB3 WNT2B WNT3 WNT3A WNT7B WNT9A

Column: pone.0273164.s004.xlsx-S4_Table_D-Unnamed_6
Genes (28): BRAF CALML6 EXOC7 FASN FBP1 FOXO1 HK1 HK2 IKBKB INPP5K INPPL1 IRS2 PHKA2 PIK3R2 PIK3R3 PPP1R3B PRKAA1 PRKCZ PTPRF RAPGEF1 SHC2 SOCS1 SOCS2 SOCS3 SORBS1 SOS2 TSC1 TSC2

Column: pone.0273164.s004.xlsx-S4_Table_D-Unnamed_7
Genes (28): AXIN2 BMP4 BMPR1B BMPR2 COMMD3-BMI1 DVL3 FGFR1 FGFR2 FZD8 ID1 ID2 INHBB LIFR MAPK11 MAPK12 PCGF2 PCGF3 PIK3R2 PIK3R3 REST SKIL SMAD3 WNT2B WNT3 WNT3A WNT7B WNT9A ZFHX3

Column: pone.0273164.s004.xlsx-S4_Table_D-Unnamed_8
Genes (26): CALML6 CDIPT CDS2 DGKD INPP1 INPP4A INPP5A INPP5E INPP5J INPP5K INPPL1 IP6K1 IP6K2 ITPKB ITPR1 MTMR1 MTMR3 MTMR6 PI4KB PIK3R2 PIK3R3 PIP5K1C PLCD1 PLCE1 PPIP5K1 SYNJ2

Column: pone.0273164.s004.xlsx-S4_Table_D-Unnamed_9
Genes (26): ABCA2 AP1G2 AP3D1 ARSA ASAH1 ATP6V0A4 CD164 CLN3 CLTB CTSA CTSF CTSH CTSK FUCA1 GGA3 GUSB HGSNAT IDUA LITAF MANBA MCOLN1 MFSD8 NAGLU SGSH SLC11A2 SLC17A5

Column: pone.0273164.s004.xlsx-S4_Table_D-Unnamed_10
Genes (25): ADCY6 AKAP13 ARHGEF1 ARRB1 BRAF CREB3L1 CREB3L4 FGFR1 GATA3 GNA11 GNAQ ITPR1 KL LRP5 MAFB MEF2D MMP15 MMP16 MMP25 NR4A2 PLD2 PTHLH RXRA SLC34A3 VDR
